Gene lists read by software from the paper's tables and supplementary files (Rummagene). Names were converted to human gene symbols, whatever the organism studied; row order is not kept.

Genes (10): ID3, CD58, DDX3X, CD70, TBL1XR1, MYC, B2M, CDC50A, ETV6, BCL2
Column: CAS-116-2306-s002.xlsx-Table_S2-Unnamed_3

Genes (24): DDX3X, ARID1A, STAT3, DNMT3A, SGK1, TP53, NOTCH1, TET2, CREBBP, ID3, SOCS1, MYC, KMT2D, B2M, CD58, CD79B, CCND3, NOTCH2, CDC50A, EP300, BCL2, PIM1, MYD88, TBL1XR1
Column: CAS-116-2306-s002.xlsx-Table_S5-Unnamed_2

Genes (35): EP300, BCL2, DNMT3A, CDC50A, BRAF, NOTCH1, CD58, CREBBP, NOTCH2, CD79B, KRAS, NRAS, B2M, CCND3, TET2, TP53, SGK1, MEF2B, ARID1A, SOCS1, DDX3X, ID3, CDKN2A, TBL1XR1, PIM1, GNA13, STAT6, TCF3, ETV6, KMT2D, CD70, MYD88, STAT3, EZH2, MYC
Column: CAS-116-2306-s002.xlsx-Table_S8-Unnamed_1

Paper: PMC12317404
